Gene lists read by software from the paper's tables and supplementary files (Rummagene). Names were converted to human gene symbols, whatever the organism studied; row order is not kept.

Genes (8): GOLM2, RPL19, RPL24, RPL3, RPL30, RPL37A, RPL41, RPL8
Column: main.nxml--Post-translocational
Caption: Eukarya ribosomes (Fig. 4) [4]. Three A/E-specific r-proteins are involved in the conserved bridges (**Table 4**)  Components of the intersubunit bridges that involve the A/E-specific r-proteins in budding yeast ribosome1LSUH34eL24uL2eL43ES31LES41LeL19uL3eL41

Genes (6): RPL19, RPL24, RPL3, RPL37A, RPL41, RPL8
Column: main.nxml--Unnamed_5

Paper: PMC9932298
